Source: Rummagene, which extracts columns of genes from supplementary tables. Genes are given as human symbols even where the study used another organism, and not in the table's order.

Genes (15): BTNL2 CDSN DND1 GAL3ST3 HLA-DQB1 HLA-DRB5 HTR3A KIR2DL1 KIR2DL3 KIR3DL1 MRC1 PCDHB4 PSPH RHPN2 TNXB
Column: 41598_2021_93129_MOESM1_ESM.docx-2-Gene
Caption: site for each BAM file and indicates appropriate quality of sequencing data (Supplementary Fig. **S1**)  Supplementary Information

Paper: PMC8263702
